Paper: PMC12119682
Gene lists read by software from the paper's tables and supplementary files (Rummagene). Names were converted to human gene symbols, whatever the organism studied; row order is not kept.

Column: 13402_2025_Article_1042.nxml-Table_2-hiTDEx_proteins
Genes (6): PKM S100A9 LYPD3 MMP13 CA9 ZEB1
